Paper: PMC6365023
Source: Rummagene, which extracts columns of genes from supplementary tables. Genes are given as human symbols even where the study used another organism, and not in the table's order.

Column: ijmm-43-03-1179.nxml--DEmRNAs
Caption: nearby cis target DEmRNA pairs, which included 73 DElncRNAs and 82 DEmRNAs, were obtained (**Table IV**)  Nearby targeted DEmRNAs of DElncRNAs between ankylosing spondylitis and normal controlsStartCLSTN1SOS2SLC25A1KLF7UBA1USP11MIA3SCRN1RFWD2DIAPH1HYAL3PRDX4PWP2TRAPPC10ST3GAL3GPR160SPOPLMUC20LAMTOR3AP3B1ADAM10SLC25A32NNTFOXI1ZHX2PCF11BOP1CLEC4ECLEC4DERGIC2CDCA4C14 or f79HNRNPA1SLC38A6PNMA1MST1SMPD2CCDC88CCHD8SUPT16HCFAP20LATHIST2H2BFNLRC3TSR1METTL16SMG6LRRC37A3SLFN14EFTUD2NUP62UCKL1CCDC94RAB11BERBINFAM53ALETM1DFFAUSP54EFCAB2IQSEC1HNRNPUAP2M1HDAC7NMT1SIN3AAATFJMJD7ZNF407NARFCUEDC1LPCAT4SLC12A6SRP19DCP2FNIP1FN3KRPAJUBASLC38A7GOT2ARHGAP35RPP21TRIM26
Genes (14): S100A12 CYP4F3 LAIR2 CLC MME ZFP36 CMPK2 ESYT1 NCR3 SIRAL2 LIN7A CXCL8 ETS1 CLEC4D

Column: ijmm-43-03-1179.nxml--mRNAsig
Genes (41): FZD9 PDZD4 SMAD6 OR2C3 TRIM73 DMRTC2 OR5B2 FCRL4 ZNF804A DDB1 CFAP20 PRY CXXC5 MME SRGN ARL11 PEG3 NOLC1 CAMSAP3 SAMHD1 COL21A1 MAP4 CSNK2B GPR62 HSPA1L HHAT PCOLCE2 ORMDL3 TNXB NDUFC2-KCTD14 NT5C2 ERICH6 IL18BP SFTA2 PAK6 MYOF ADAMTS14 RHOB FAM111A FOXI1 ACTN3

Column: ijmm-43-03-1179.nxml--Unnamed_4
Genes (82): SPOPL LAT METTL16 ERGIC2 SLC38A7 SIN3A PRDX4 ZNF407 NNT ERBIN AATF FN3KRP RPP21 SRP19 JMJD7 UCKL1 ST3GAL3 ADAM10 SMPD2 HNRNPU SUPT16H COP1 KLF7 YJU2 PNMA1 PCF11 DFFA LPCAT4 GOT2 ARHGAP35 DRC8 CUEDC1 NMT1 MUC20 CLEC4D USP54 HDAC7 LAMTOR3 H2BC18 AP2M1 CLSTN1 USP11 UBA1 TRIM26 SLC25A1 EFTUD2 FNIP1 HYAL3 TSR1 DIAPH1 FAM53A SLC12A6 SCRN1 SLC38A6 SMG6 BOP1 SLFN14 LRRC37A3 CDCA4 MIA3 CCDC88C DCP2 NUP62 HNRNPA1 SLC25A32 GPR160 RAB11B NARF SOS2 NLRC3 FOXI1 PWP2 MST1 LETM1 CLEC4E IQSEC1 TRAPPC10 CHD8 CFAP20 AJUBA ZHX2 AP3B1
